Paper: PMC11802821
Gene lists read by software from the paper's tables and supplementary files (Rummagene). Names were converted to human gene symbols, whatever the organism studied; row order is not kept.

Column: fcell-13-1535611.nxml-TABLE_1-Category
Genes (8): AARS1, AARS2, ATAT1, EP300, KAT8, SIRT1, SIRT2, SIRT3
